Paper: PMC11503800
Source: Rummagene, which extracts columns of genes from supplementary tables. Genes are given as human symbols even where the study used another organism, and not in the table's order.

Column: eh3c00206_si_001.pdf-0-Gene
Genes (7): CDKN1A APAF1 MCL1 TNFSF10 FADD FOXO3 TNFRSF10B
